Paper: PMC7849405
Source: Rummagene, which extracts columns of genes from supplementary tables. Genes are given as human symbols even where the study used another organism, and not in the table's order.

Column: supp_gr.263202.120_Supplemental_Table_S9.xlsx-Sheet1-Unnamed_4
Caption: Supplemental Material
Genes (12): HBB, FTL, HEXA, GUSB, MPZ, PTEN, RNASEH2A, MRPS34, LDLR, HR, ALDH7A1, AIP

Column: supp_gr.263202.120_Supplemental_Table_S7.xlsx-Sheet1-Supplemental_Table_S7_Cancer_genes_with_benign_COSMIC_mutation_consequences_in_CDS_but_with_deleterious_consequences_in_the_nORF
Caption: Supplemental Material
Genes (19): ANK2, TSC2, NOTCH1, NF1, ATM, EXT1, CREBBP, TTN, NLRP2, EGFR, NEB, MYC, DST, ANAPC5, CTNNA2, MACF1, JAK1, FAT1, TP53

Column: supp_gr.263202.120_Supplemental_Table_S8.xlsx-Sheet1-Unnamed_4
Caption: Supplemental Material
Genes (25): GUSB, PRPF31, COL1A1, NF1, FBN1, RNASEH2A, CPOX, SPAST, LDLR, NMNAT1, MPZ, HSD11B2, FTL, MRPS34, RET, AIP, BMPR2, MEN1, HEXA, PTEN, HBB, NF2, BRCA2, ALDH7A1, SCYL1
